Paper: PMC5055856
Source: Rummagene, which extracts columns of genes from supplementary tables. Genes are given as human symbols even where the study used another organism, and not in the table's order.

Column: WJG-22-8247.nxml--Homeobox_gene
Caption: HOXB7 promoted the EMT and invasiveness of breast cancer cells by regulating the TGF β**2**  Aberrant expression of HOX and non-HOX genes in gastric cancerCDX2Associated with differentiated type GCISXUpregulated in undifferentiated type GCPROX1Associated with undifferentiated type, advanced stage and poor OSPRRX1Associated with advanced stage and distant metastasisIRX1PDX1↑ in pseudopyloric gland IMInversely related with advanced T/ N stage and undifferentiated type GCHOXA13Associated with advanced TNM stage, undifferentiated type and poor response to chemotherapyHOXB5HOXB7Associated with advanced TNM stage and undifferentiated type GCHOXD10Induction of IGFBP3
Genes (10): HOXB7 CDX2 PROX1 IRX1 PDX1 HOXA13 PRRX1 ISX HOXB5 HOXD10
